Gene lists read by software from the paper's tables and supplementary files (Rummagene). Names were converted to human gene symbols, whatever the organism studied; row order is not kept.

Genes (347): AARD, ABCA13, ADAM23, ADCY6, ADCY9, ADGRA3, ADGRG6, ADGRL3, AGAP1, AJAP1, ALG1L2, AMOTL1, ANKRD30B, ANKS1B, ANO1, AOX1, APBA1, APELA, APOBEC3H, APOE, ARHGEF10, ARPP21, B4GALNT4, BACH2, BASP1, BDKRB2, BGLAP, BHLHA15, BIRC7, BLNK, BMP8B, BRINP2, C17orf113, C1orf115, C8orf89, CA6, CABP7, CALN1, CCDC187, CCDC42, CCDC50, CCL23, CD109, CD1B, CD200R1, CD24, CD34, CDHR3, CDKN2A, CEBPA, CEBPD, CELSR1, CFAP74, CISH, CITED4, CKM, CLCF1, CLCN4, CLEC12A, CLEC2B, CLEC4C, CNBD2, COL23A1, COL27A1, COMMD3-BMI1, CPXCR1, CPXM1, CREG2, CRLF2, CSAG3, CST3, CUL1, CUX2, CXCL2, CYP4F2, CYYR1, DBN1, DCBLD2, DCHS1, DLGAP2, DNAAF9, DNAH14, DOK5, DSC3, DSG2, EBF4, ECEL1, ECM2, EDIL3, EFR3B, EHD2, EIF2S3B, EMILIN1, ENPP4, EPN2, ERBB4, ERICH3, ESM1, F13A1, F2RL3, FADS3, FAM153A, FAM167A, FAM3D, FARP1, FBLN1, FGF16, FKBP9, FLT3, FMN1, FOXL1, FOXO1, FRMD4A, FSTL5, GATA2, GHR, GLI2, GLIPR2, GNA15, GNG12, GP9, GREM1, GTF3C5, GUCY1A1, GXYLT2, GYPB, H3C6, HACD1, HCAR3, HCRTR2, HDGFL3, HECW1, HESX1, HLA-DOA, HLA-DPB1, HLA-F, HMGN5, HMHB1, HMX3, HOXA9, HRH1, HSPA6, ID1, IFI27, IFIT1, IGF2, IGF2BP1, IGF2BP2, IGFBP2, IL17RA, IL2RA, IL3, IRX1, IRX2, ITPR3, ITPRIPL2, JCHAIN, KANK1, KBTBD12, KCNE5, KCNJ4, KCNK9, KCNN1, KCNQ5, KDM5B, KIF12, KRT1, KRTAP4-12, L3MBTL4, LAMP5, LCN10, LCN6, LDB2, LDB3, LDLRAD3, LGR6, LPAR3, LPAR4, LRRC15, LRRC61, LTBP2, LUZP2, MAML2, MAP7, MCAM, MDGA2, MDK, MEF2C, MEGF10, MEIS1, MFAP2, MFAP4, MKRN3, MLLT3, MME, MORC4, MPPED2, MPV17L, MS4A6A, MTUS2, MUC4, MYBPH, MYEF2, MYOCD, MYZAP, MZB1, NAV2, NDST3, NELL1, NGB, NID2, NLGN1, NLRP2, NOVA1, NPIPA8, NR3C2, NRP1, NRXN3, NTNG2, NUTM1, NXN, OGN, OR7A5, OSMR, P2RX1, PAN3, PBX1, PCCA, PCDHGB1, PDE1A, PHACTR3, PHYH, PIK3AP1, PITPNM2, PLA2G2C, PLA2G4A, PLCH1, PLPP3, PLVAP, PLXDC2, PODXL2, POTEJ, PPP2R2C, PRAME, PRDX4, PRKCH, PRKD1, PROX1, PRR15, PTGIR, PTK2, PTK7, PTPRK, PXDN, RAB3B, RAB44, RAB6C, RAMACL, RAPGEF4, RASEF, RASSF8, RGL1, RIPK4, RIPPLY3, RNF217, RORB, RP1, RPH3AL, RUNX2, S100Z, S1PR2, SALL4, SCG2, SCML1, SCN9A, SDC1, SDK2, SEMA3F, SERPINA1, SFRP5, SHPK, SHROOM3, SIPA1L2, SKIDA1, SLC16A14, SLC16A8, SLC25A4, SLC26A9, SLC44A3, SLFN12L, SLPI, SMAD9, SMIM3, SOX4, SP140, SPAG6, SPON1, SPRY2, ST18, STAB1, STXBP5L, SULF2, SV2C, SYNM, SYNPO, SYT1, TAGLN3, TBXA2R, TCERG1L, TCFL5, TDRD9, TFCP2L1, THSD7A, TIFAB, TIGD3, TINAGL1, TLR7, TMED6, TMEM50B, TMEM52, TP53INP1, TPBG, TSHR, TSPYL5, TTC16, TTC28, TTC3, TTYH3, TUNAR, UAP1, UBE2E3, UBE2M, UGT3A2, VAT1L, VLDLR, VNN1, VPREB1, VPREB3, XKR3, ZBTB46, ZFPM2, ZFYVE9, ZNF256, ZNF502, ZNF516, ZNF662, ZNF711
Column: 41698_2023_479_MOESM2_ESM.xlsx-Supplementary_Data_4-Unnamed_1; 41698_2023_479_MOESM2_ESM.xlsx-Supplementary_Data_4-Unnamed_2
Caption: Diagnostic bone marrow aspirates or peripheral blood samples from **1**  Supplementary Data

Genes (7): CALN1, CELSR1, FARP1, KANK1, LCN6, NAV2, RAPGEF4
Column: 41698_2023_479_MOESM2_ESM.xlsx-Supplementary_Data_20-Unnamed_4
Caption: Diagnostic bone marrow aspirates or peripheral blood samples from **1**  Supplementary Data

Genes (12): CA6, FMN1, ITPRIPL2, MTUS2, NAV2, NELL1, RGL1, RUNX2, SHPK, SLFN12L, TP53INP1, ZBTB46
Column: 41698_2023_479_MOESM2_ESM.xlsx-Supplementary_Data_21-Unnamed_5
Caption: Diagnostic bone marrow aspirates or peripheral blood samples from **1**  Supplementary Data

Paper: PMC10709574
